Source: Rummagene, which extracts columns of genes from supplementary tables. Genes are given as human symbols even where the study used another organism, and not in the table's order.

Genes (13): BCL6, BTN3A2, CAMK1D, CCNB1, CD247, GMNN, IL7R, LY9, NUP210, PDGFC, PFKFB3, PLIN3, PTX3
Column: ijgm-18-6137.nxml-Table_2-Exposure

Paper: PMC12517198
